Paper: PMC7496615
Source: Rummagene, which extracts columns of genes from supplementary tables. Genes are given as human symbols even where the study used another organism, and not in the table's order.

Column: MRD-87-763.nxml--Gene
Caption: HIF1‐α targets related to glycolysis and cell survival in donor cells cultured in either **5**  RT‐PCR primersYWHAGPKM2SLC2A1SLC2A3PGK1PDK1TALDO1EPAS1HK1HK2ENO1PGAM1LDHALDHBVEGFAGPIALDOCBNIP3BCL2ACTBPOU5F1
Genes (21): HK2, ALDOC, LDHA, PGK1, LDHB, EPAS1, TALDO1, VEGFA, SLC2A1, YWHAG, SLC2A3, PKM, ENO1, BCL2, HK1, GPI, POU5F1, PDK1, BNIP3, ACTB, PGAM1
